Source: Rummagene, which extracts columns of genes from supplementary tables. Genes are given as human symbols even where the study used another organism, and not in the table's order.

Genes (8): ARMC5, ATP1A1, ATP2B3, CACNA1D, CACNA1H, CLCN2, CTNNB1, PRKACA
Column: dgae411.nxml-Table_3-Gene_1

Paper: PMC11918620
